Paper: PMC11228486
Gene lists read by software from the paper's tables and supplementary files (Rummagene). Names were converted to human gene symbols, whatever the organism studied; row order is not kept.

Column: pnas.2406710121.sd03.xlsx-Dataset_S3-Unnamed_0
Genes (11): GTPBP4, REXO4, PNO1, CRKL, CHMP4B, TSC22D2, IRS2, ZBTB43, UBN2, HNF1B, PCNX3

Column: pnas.2406710121.sd05.xlsx-increased_affinity-Unnamed_5; pnas.2406710121.sd05.xlsx-increased_affinity-Unnamed_6
Genes (26): CDK7, MED19, NEDD9, YARS1, SENP2, RSPRY1, SYNJ1, CENPQ, GDAP1, TIPARP, ARL13B, NBR1, TAF13, RNF19A, FOSB, FERRY3, LINS1, MAGT1, KDM7A, METTL16, EGR1, ANKLE2, TBC1D23, SPECC1, RIMOC1, CSRNP1
